Paper: PMC10043993
Source: Rummagene, which extracts columns of genes from supplementary tables. Genes are given as human symbols even where the study used another organism, and not in the table's order.

Column: LSA-2022-01799_TableS1.xlsx-AT_ENRICHED_GENES-GENE_NAME
Genes (929): A4GALT, AAK1, ABAT, ABCC5, ABCC8, ABCG1, ABLIM1, ABLIM3, ACAA2, ACAD9, ACADL, ACADS, ACADSB, ACAT1, ACMSD, ACO2, ACTA1, ACTC1, ACTG2, ACTN2, ADAM12, ADAMTS20, ADCY3, ADCY6, ADCY7, ADCYAP1, ADGRL2, ADORA1, ADSS1, AFAP1L1, AFAP1L2, AFG1L, AGBL5, AGTR1, AIFM1, AIFM3, AIG1, AKAP1, AKAP19, AKAP6, ALAS1, ALDH1A1, ALDH1L2, ALDH5A1, ALDH6A1, ALDOC, ALPK2, ALPK3, AMPD3, ANK3, ANKFN1, ANKRD52, APBB1IP, ARAP2, ARHGAP18, ARHGAP29, ARHGAP8, ARL11, ARVCF, ASB1, ASB12, ASB18, ASPNAT, ATP10A, ATP10D, ATP11A, ATP2A2, ATP5F1B, ATP5MC1, ATP5MC3, ATP6AP1, ATP8A1, ATP9A, B3GALT5, B3GAT2, BAALC, BBOF1, BCL2L13, BFSP1, BFSP2, BHLHE23, BHLHE41, BMP10, BMP3, BMP7, BMPR1B, BPHL, BRINP2, BTC, C10orf71, C11orf52, C1QL4, C1QTNF2, C8B, CA6, CA9, CACNA1C, CACNA1S, CACNA2D1, CACNA2D3, CACNB2, CACNG1, CACNG3, CACNG4, CACNG5, CAMK1D, CAMK1G, CAMK2A, CAMK2D, CAMK2G, CAP2, CASQ2, CBY2, CCDC134, CCDC141, CCDC92B, CCKBR, CCNA1, CCSER2, CD164, CDH13, CDIP1, CDK14, CDK15, CELA2A, CELF1, CENPH, CERS1, CFC1, CFL2, CHRDL2, CHRM2, CHST15, CKMT2, CLDN2, CLEC3A, CLEC3B, CLGN, CLIC5, CLUH, CLVS1, CNGA3, CNKSR1, CNN1, CNP, CNR1, CNTNAP1, COQ10A, COQ6, COQ9, CORIN, CORO6, COX10, COX5B, CPEB4, CPLX3, CPM, CPN1, CPT2, CRAT, CRIP2, CRYZ, CS, CST3, CTNNA3, CTSD, CTSH, CTXN2, CWH43, CXADR, CYBRD1, CYCS, CYP3A4, CYP3A5, CYP4F11, CYP4V2, CYRIB, CYTL1, DACH2, DAGLA, DBNDD2, DBT, DCBLD2, DCK, DCUN1D1, DDX60, DENND5B, DEPDC1, DES, DEXI, DGKG, DGKI, DHRS7C, DHTKD1, DKK3, DLAT, DLK2, DLST, DMD, DMGDH, DNAAF4, DNAJA3, DNAJB5, DNAJC12, DNM1L, DOCK4, DOT1L, DRAXIN, DSG2, DTHD1, DTL, DUSP28, DYNLL2, DYRK2, DYRK3, ECHDC3, ECI1, EDNRA, EDNRB, EEF2K, EFR3B, EGFLAM, EGR1, EHHADH, ELL2, ELMO3, ELN, EMILIN2, EMILIN3, EMP2, ENTPD1, ENTPD2, ENTREP1, EPAS1, EPB41L4A, EPCAM, EPHA5, EPS8, ERBB3, ERBB4, ESRRB, ESRRG, ETFA, ETFDH, ETNK2, ETV4, EXOC6B, EXOSC2, F2RL3, FABP1, FAM162A, FAM180B, FAM222A, FAM53B, FAM81A, FASLG, FBLN7, FBP2, FBXL2, FBXL22, FBXL4, FBXO40, FEV, FGD6, FGF14, FGF18, FHL1, FHL2, FITM2, FKBP1B, FMO3, FN1, FOXC1, FOXL3, FOXN4, FREM2, FRMD5, FRRS1L, FRZB, FSHR, FSTL4, FTL, FUNDC2, FXYD2, FYCO1, FZD4, G6PC1, GADD45B, GADL1, GALNT15, GALNT17, GAP43, GAPDH, GASK1B, GATD3, GCLC, GDF3, GFM1, GHITM, GHR, GIPC2, GJA5, GJA8, GJC3, GJD2, GLT1D1, GLUL, GNAO1, GNG10, GOLGA4, GOT1, GOT2, GPAM, GPI, GPR50, GPR82, GPR83, GPR88, GPSM1, GRAMD4, GREB1L, GREM1, GRIP2, GRK3, GRK5, GRTP1, GSTK1, GSTT1, GTSE1, GUCY1A1, GYG2, GYPC, HACD1, HADHB, HAND1, HAND2, HAPLN3, HDDC2, HDHD5, HECA, HEPHL1, HES4, HEY1, HHATL, HIBADH, HIGD1C, HIVEP3, HLF, HNMT, HOMER2, HPGD, HS6ST3, HSD11B2, HSPB1, HSPB2, HSPB7, HSPB8, HSPD1, IDH2, IDH3A, IGSF21, IGSF5, IL1RAPL2, IL7R, IMMT, INA, INPP4B, IQCJ, IRAG1, IRF4, IRX3, IRX5, IRX6, ISCU, ITGA11, ITGA7, ITGB1BP2, ITGB8, ITPKA, ITSN2, JADE1, JAK1, JCHAIN, KCNG1, KCNG2, KCNH5, KCNH6, KCNH7, KCNJ11, KCNJ3, KCNN2, KCNT1, KCTD12, KIAA0319, KIF1A, KIF1B, KIF21A, KIF25, KIF26B, KIF2C, KIF5C, KIFC3, KIRREL3, KLF15, KLHDC2, KLHL31, KLHL34, KLHL40, KLHL7, KRT13, L3MBTL3, LACTB2, LACTBL1, LAMB3, LAP3, LARP4B, LBH, LCT, LDB3, LDHA, LDHB, LHCGR, LHX8, LHX9, LIMS2, LINGO3, LMOD1, LONP1, LOXHD1, LOXL4, LPAR4, LPGAT1, LPIN1, LRFN5, LRIG1, LRMDA, LRP2, LRPPRC, LRRC14B, LRRC2, LRRC20, LRRC39, LRRC3B, LRRC7, LRRFIP1, LRRFIP2, LRRN1, LSMEM1, LTBP2, LYPD1, LYPD6B, MAL, MAMDC2, MAOA, MAP3K6, MAP3K9, MAP7D2, MAPKAPK2, MASTL, MB, MBTPS2, MCAT, MCC, MCRIP2, MCTP1, MDH1, MDH2, MEF2C, MEGF10, METAP1D, MFN1, MFSD12, MGARP, MGAT3, MGLL, MIB2, MICALL1, MICOS13, MIMS1, MIPEP, MKNK1, MKRN2, MKX, MMACHC, MOB3B, MOCOS, MPC1L, MPC2, MPZ, MRM1, MRPL15, MRPL22, MRPL39, MRPS22, MRPS27, MRPS5, MRPS9, MSI2, MSRB1, MSRB3, MSS51, MT4, MTERF2, MTHFR, MTMR2, MTUS1, MUSTN1, MYADML2, MYBL1, MYBPC3, MYBPHL, MYH7, MYL10, MYL11, MYL3, MYL4, MYL6, MYL9, MYLK3, MYLK4, MYO18B, MYO1D, MYOM1, MYOZ1, NANOS1, NARF, NCAM1, NCOA3, NDUFB5, NDUFS1, NDUFS2, NDUFS3, NDUFS8, NDUFV1, NEBL, NEGR1, NEURL2, NEXMIF, NEXN, NFS1, NIM1K, NINJ2, NKX2-3, NKX2-5, NLN, NMNAT1, NMRK2, NNT, NOS1, NOTO, NOX1, NPC2, NPM3, NPPA, NPPC, NPR3, NPS, NPTX1, NR3C1, NRAP, NRN1L, NRP1, NRXN3, NT5C1A, NT5C2, NTN1, NTSR1, NUP210, NUP42, NXPH2, NYAP2, OAT, OBSL1, OCM2, OGDHL, OLFML2A, ONECUT3, OPN1LW, OSBPL3, OSBPL6, OTOGL, OTUD7A, OXCT1, OXSR1, P2RX5, PACC1, PACRG, PACS2, PACSIN3, PAK5, PALM2AKAP2, PAQR8, PAQR9, PARVA, PASK, PAWR, PCCA, PCDH7, PCYT1B, PDE1C, PDE3A, PDE9A, PDGFC, PDHA2, PDHX, PDK1, PDLIM5, PDSS1, PDZD8, PEAK1, PER2, PFKL, PFKM, PFKP, PGAM1, PGK2, PGLYRP2, PGP, PHACTR3, PHF19, PHKA2, PHLDA1, PHLDA3, PHLPP1, PHYH, PHYHIPL, PIGF, PITPNM3, PKP2, PLA1A, PLAGL1, PLCD4, PLCXD2, PLD1, PLEKHA2, PLEKHA7, PLEKHA8, PLEKHM2, PLEKHN1, PLN, PLP1, PLPP4, PLPPR1, PM20D2, PMAIP1, PMPCA, PNLDC1, POPDC1, POPDC2, PPARA, PPAT, PPEF1, PPIF, PPIL6, PPM1H, PPM1J, PPM1K, PPP1R12B, PPP1R13B, PPP1R3B, PPP1R3C, PPP2R5A, PPTC7, PRC1, PRDX3, PRELID3A, PRKAA2, PRKAG2, PRKN, PROX1, PRTG, PRXL2A, PTGDR, PTGDS, PTGER2, PTGES2, PTGR2, PTGS2, PTPRK, PTPRO, PTPRT, PYGB, QRSL1, RAB11FIP4, RAB26, RAP1GAP, RAP1GAP2, RAPGEF2, RAPSN, RASGRF1, RASL10B, RASL11B, RASSF3, RBM24, RBM38, RBM46, RBPMS2, RDH10, REEP1, RERG, RETREG1, RGMA, RGS1, RGS10, RHOJ, RHOQ, RIMBP2, RMDN1, RND2, RNF208, RNPC3, RNPEPL1, RPL3L, RPS6KA2, RRAGD, RSPH6A, RTN4IP1, RUBCN, RUBCNL, S100B, S100Z, SALL1, SALL3, SALL4, SCARA5, SCEL, SCG2, SCG5, SCN5A, SDHA, SDHB, SDHC, SDK1, SDK2, SEC16B, SEMA3B, SEMA3C, SERPINE2, SERTAD2, SESTD1, SETBP1, SFRP5, SFT2D2, SGCA, SGCD, SH3YL1, SHISA4, SHMT1, SHROOM3, SHTN1, SIPA1L2, SIX3, SLC16A3, SLC16A6, SLC16A7, SLC17A8, SLC18A2, SLC19A2, SLC1A1, SLC1A4, SLC24A2, SLC24A4, SLC24A5, SLC25A12, SLC25A15, SLC25A34, SLC25A4, SLC29A1, SLC2A1, SLC2A5, SLC35F1, SLC35G1, SLC37A1, SLC38A1, SLC38A3, SLC44A5, SLC46A2, SLC4A5, SLC4A7, SLC5A6, SLC60A2, SLC6A17, SLC7A1, SLC7A4, SLC7A5, SLC8A1, SLC9A5, SLMAP, SMOC1, SMPX, SMTN, SMTNL2, SMYD2, SNCB, SNTG2, SNX30, SOCS1, SOD2, SORBS1, SORCS3, SOWAHA, SOX17, SPAG6, SPOCK3, SPON2, SRCIN1, SRF, SRL, SSPN, SSTR2, ST3GAL6, STC1, STC2, STK32C, STOM, STRIP2, SUCLA2, SUCLG1, SULT6B1, SUSD5, SVIL, SYNDIG1, SYNPO2L, SYT12, SYT16, SYT2, TACR1, TAFA2, TAFA3, TANC1, TBC1D4, TBX20, TBX5, TDRD1, TEC, TECRL, TEDC1, TENT5B, TESK1, TFEB, TGFBR3, TGM4, THBS4, THRA, TIMM44, TJP2, TLCD4, TLL1, TMEM120A, TMEM121, TMEM150C, TMEM158, TMEM161B, TMEM163, TMEM245, TMEM59L, TMEM63C, TMEM70, TMEM82, TMOD1, TMOD2, TNFRSF11B, TNFRSF4, TNNC1, TNNC2, TNNI1, TNNI3K, TNNT2, TOGARAM2, TP53INP2, TPM4, TPST1, TRAF1, TRAK1, TRAP1, TRHDE, TRIM55, TRPC5, TRPV4, TSPAN15, TSPAN4, TTC29, TXLNB, UBAC1, UBE2C, UBXN2A, UGGT2, UNC119, UNC13D, UNC45B, UPP1, UQCC1, UQCRC1, UQCRC2, UQCRFS1, UQCRQ, USP13, USP2, USP28, USP53, VASH2, VAT1L, VCAN, VEGFA, VEGFD, VWA8, WDR31, WDR41, WDR76, WNK1, WNK2, WNT11, WNT5A, WSCD2, XDH, XIRP1, XKR9, YARS2, ZAR1, ZC2HC1B, ZC3H12C, ZDHHC12, ZDHHC15, ZDHHC2, ZDHHC22, ZMAT4, ZNF106, ZNF536, ZNF704

Column: LSA-2022-01799_TableS1.xlsx-SAN_ENRICHED_GENES-GENE_NAME
Genes (1264): AADAC, AANAT, ABCB1, ABRA, ACBD7, ACHE, ACKR2, ACKR3, ACKR5, ACP5, ACSF2, ACSM5, ACTA2, ADAM19, ADAM22, ADAM33, ADAMTS15, ADAMTS18, ADAMTS19, ADAMTS2, ADAMTS9, ADAMTSL1, ADAMTSL2, ADCY2, ADCY8, ADGRA1, ADGRB1, ADGRB3, ADGRD1, ADGRF5, ADIPOQ, ADRA1B, AGBL1, AGT, AGXT, AHR, AK3, AK7, AKAP12, AKR1B10, AKR1D1, ALOX5, ALPL, ALX1, ALX4, AMBP, AMDHD1, AMER3, AMY2A, AMZ1, ANGPT4, ANGPTL1, ANGPTL4, ANKDD1A, ANKEF1, ANKRD33B, ANKRD44, ANKS1B, ANO3, ANO4, ANO6, APCDD1, APCDD1L, APELA, APLN, APLNR, APMAP, APOA1, APOLD1, AQP11, AQP4, AQP5, AR, ARHGAP15, ARHGAP21, ARHGAP28, ARHGAP30, ARHGAP40, ARHGAP45, ARID5B, ARRDC1, ARSH, ARSI, AS3MT, ASAP1, ASIC1, ASIC2, ASIP, ASPA, ASPHD2, ASPN, ASTN2, ATCAY, ATOH8, ATP8A2, AUTS2, AXIN2, B3GALNT1, B3GALT1, B3GLCT, B3GNT5, B3GNT9, BAMBI, BANK1, BASP1, BATF3, BBS4, BCAN, BCL2, BCL2L14, BCL6, BCO2, BDKRB1, BDKRB2, BHLHE22, BIN1, BLK, BMF, BMP2, BMP5, BMPER, BOC, BRD2, BRINP1, BRINP3, BRPF1, BRSK1, BTBD19, BTNL2, C11orf87, C14orf132, C1QA, C1QB, C1QC, C1QL1, C1QTNF12, C1QTNF7, C1orf210, C22orf23, C3AR1, C3orf52, C4A, C7, C8orf34, CA2, CA4, CA8, CABLES2, CACFD1, CACNA1B, CACNA1D, CACNA1E, CACNA1G, CADM3, CALB1, CALCRL, CALD1, CALHM2, CALHM5, CAMKV, CAPN6, CARD11, CARHSP1, CAV3, CAVIN4, CBLN2, CBX2, CCDC102B, CCDC125, CCDC170, CCDC3, CCDC78, CCDC80, CCK, CCM2L, CCN3, CCN4, CCN5, CCR2, CCR5, CD1B, CD36, CD38, CD3E, CD48, CD7, CD83, CD9, CDC42EP1, CDH10, CDH17, CDH20, CDH22, CDH23, CELF3, CEMIP, CEP44, CERCAM, CERS6, CFAP20DC, CFAP221, CFAP44, CFAP57, CFAP99, CFI, CH25H, CHGB, CHL1, CHMP4C, CHRD, CHRDL1, CHRM3, CHRNA4, CHRNA7, CHRNA9, CHRNB2, CHRNB4, CHST8, CHST9, CIDEC, CILP, CLDN1, CLDN5, CLIC2, CLMN, CLMP, CLSTN2, CLVS2, CMKLR1, CMKLR2, CNDP1, CNMD, CNRIP1, CNTFR, CNTN1, CNTN2, CNTN4, CNTN5, COBL, COL14A1, COL20A1, COL25A1, COL26A1, COL28A1, COL5A1, COL5A2, COL6A1, COL6A2, COL8A1, COL9A1, COL9A2, COL9A3, COLEC10, COLEC11, CORO2A, COTL1, CPE, CPLX1, CPNE4, CPNE7, CPNE8, CRABP2, CRACD, CREB3L1, CREB3L3, CREB5, CRIM1, CRISPLD1, CRYBA1, CRYBB1, CSF1R, CSF2RA, CSF3R, CSGALNACT1, CSMD1, CSMD3, CSRP2, CTHRC1, CTNNA2, CTSB, CTSK, CTSS, CTSV, CUBN, CX3CR1, CXCL14, CXCL8, CXCR4, CXXC4, CYB561, CYBB, CYP17A1, CYP1B1, CYP24A1, CYP26A1, CYP26B1, CYP26C1, CYP27C1, CYP2R1, CYTH4, DAB1, DAO, DBX2, DCLK1, DCN, DCP1B, DCX, DENND3, DGAT2, DGKB, DIPK2B, DIRAS2, DISP1, DISP3, DIXDC1, DLK1, DLL1, DLL4, DMRT2, DNAAF9, DNAH1, DNAI1, DNASE1L3, DNASE2B, DNER, DOCK2, DOCK3, DOCK8, DOCK9, DOK1, DPEP1, DPP10, DPP6, DPYSL3, DPYSL4, DRC11, DRC8, DRD3, DRD4, DRP2, DSCAM, DSCAML1, DUSP15, DUSP29, DUSP7, ECEL1, ECM2, ECRG4, EDAR, EDIL3, EDN1, EDN2, EFCAB10, EFNA2, EGF, EGFL6, EGFL7, EHBP1, EIF2AK2, ELAPOR2, ELAVL2, ELFN1, ELK3, ELMOD1, ELOVL7, EMB, EMID1, EML6, EN1, ENHO, ENKUR, ENOX1, ENPP2, ENTPD3, EPHA3, EPHA4, EPHA7, EPHB1, EPHB6, ERG, ESR1, ETNPPL, ETS2, EVA1C, EVC, EVC2, EYA2, EYA4, F13A1, FABP5, FADS2, FAH, FAIM2, FAM107A, FAM110B, FAM135A, FAM167A, FAM169A, FAM20C, FAM237A, FAM53A, FAS, FBLN2, FBLN5, FBN2, FBXO25, FCHSD1, FGD5, FGF19, FGF22, FGF7, FGFR1, FGFR3, FGL2, FIBCD1, FKBP11, FKBP6, FLI1, FLRT2, FLRT3, FLT4, FLVCR2, FN3K, FOXD2, FOXF1, FOXG1, FOXO6, FOXS1, FREM1, FST, FSTL5, FUT9, FYB1, FZD9, GABRA1, GABRA3, GABRA5, GABRB2, GABRB3, GABRE, GABRQ, GABRR2, GAD1, GADD45G, GALNT16, GALNT6, GALNT9, GAREM2, GAS1, GAS2, GATA5, GATA6, GC, GCHFR, GCK, GCNT2, GDAP1L1, GDF10, GDF11, GDF2, GDNF, GDPD2, GDPD4, GEM, GFRA2, GFRA4, GJB6, GKN2, GLIPR2, GLIS1, GLT8D2, GNAZ, GNB3, GNG13, GNGT2, GNLY, GPC3, GPC4, GPM6B, GPR135, GPR137B, GPR137C, GPR146, GPR156, GPR158, GPR162, GPR183, GPR20, GPR21, GPR34, GPR37, GPR65, GPR85, GPRC5B, GPX3, GPX8, GRAMD1C, GRAMD2B, GRAPL, GRB14, GREM2, GRIA1, GRIA3, GRID1, GRIFIN, GRIK1, GRIK2, GRIK4, GRIN3B, GRM7, GRM8, GSC, GSG1L, GSTA3, GXYLT1, HAAO, HACD4, HAL, HAO2, HAPLN1, HAS2, HAVCR1, HCLS1, HCN1, HCN4, HDC, HECTD2, HECW1, HEG1, HGD, HGF, HGFAC, HHEX, HHLA2, HKDC1, HLX, HMBOX1, HMGCLL1, HMOX1, HOXA1, HOXA2, HOXA3, HOXA4, HOXA5, HOXA6, HOXA7, HOXB1, HOXB2, HOXB3, HOXB4, HOXB5, HOXB7, HOXB8, HOXC4, HOXD4, HOXD8, HPCAL1, HPGDS, HS3ST4, HS3ST6, HSD3B1, HSF2BP, HSPA2, HSPB3, HTR1A, HTR1B, HTR2B, HTR2C, ICOSLG, ID1, ID2, ID3, ID4, IFI30, IGDCC3, IGF1, IGFBP5, IGSF6, IHH, IL16, IL18R1, IL1R1, IL1RAP, IL1RAPL1, IL20RA, IL22RA1, IL2RG, IL31RA, IL6R, IMPG2, INHA, INHBA, INHBB, INPP5D, INSRR, IQGAP2, IRX1, IRX2, ISL1, ISLR2, ISM1, ITGB2, ITGB3, ITIH2, ITIH5, ITM2C, ITPRID1, JAM2, JHY, JUN, KAZALD1, KBTBD11, KCNA2, KCNA3, KCNAB1, KCNB1, KCNB2, KCNC2, KCNE4, KCNF1, KCNG4, KCNH4, KCNIP1, KCNJ8, KCNK10, KCNK3, KCNK5, KCNMA1, KCNMB1, KCNMB4, KCNQ3, KCNQ5, KCNS1, KCNV1, KCTD14, KCTD4, KCTD8, KDELR3, KERA, KHDRBS3, KIF26A, KIT, KITLG, KLHL14, KLHL25, KLHL3, KRT222, KRT5, L3HYPDH, LAG3, LAMA4, LAMB4, LAMP5, LAPTM4B, LAPTM5, LARGE2, LBX2, LCP2, LDB2, LFNG, LHX2, LHX6, LIMD2, LIPG, LIX1, LMO1, LMO3, LNX1, LPAR6, LPL, LRATD1, LRP11, LRP1B, LRP5, LRRC17, LRRC4C, LRRC56, LRRC71, LRRK2, LRRN2, LRRN3, LRRTM1, LRRTM2, LRRTM4, LRTM2, LUM, LUZP2, LY75, LY86, LY96, LYVE1, MAB21L1, MAF, MALL, MAML2, MANSC1, MANSC4, MAP1B, MAP2, MAP3K12, MAP3K8, MAP6, MAP7, MAPK11, MAPK8IP1, MAPKAPK3, MARCKS, MARCO, MASP1, MAST3, MATK, MATN2, MB21D2, MBOAT1, MC5R, MCF2L2, MDGA1, MECOM, MEGF11, MEIS2, MEOX1, MEOX2, METRN, METRNL, METTL24, MEX3B, MFAP2, MFNG, MGAT5B, MGP, MGST2, MICAL1, MICALL2, MME, MMEL1, MMP16, MMP2, MMP28, MMRN1, MND1, MOB3C, MOV10L1, MOXD1, MPL, MPZL2, MPZL3, MRAP2, MRC1, MSANTD1, MSC, MSX2, MTNR1B, MXRA8, MYLIP, MYLK, MYO1B, MYO1F, MYO5C, MYO7B, MYOZ3, NAAA, NAALAD2, NALCN, NAV3, NCALD, NCAM2, NCF4, NCS1, NDRG1, NDST3, NECAB1, NEFL, NEFM, NEIL2, NELL1, NELL2, NEU4, NFASC, NFATC2, NFKBIZ, NGEF, NGF, NGFR, NIBAN1, NIPAL1, NIPAL4, NKAIN3, NKD1, NLGN1, NLGN4Y, NME1, NMNAT3, NMU, NOL4, NOTUM, NOVA1, NOX4, NOXO1, NPL, NPPC, NPTX2, NPY1R, NPY2R, NPY5R, NQO1, NR0B1, NR2F2, NR5A2, NRGN, NRIP3, NRP2, NRROS, NSG1, NTF3, NTM, NTMT2, NTN4, NTRK2, NTRK3, NTS, NWD2, NXPH3, OAF, ODAD2, ODF2L, OGN, OPCML, OPN5, OPRM1, OPTC, OSBPL5, OSR1, OSTN, OTOS, OXTR, P2RX3, P2RX7, P2RY13, P2RY6, P2RY8, P3H2, P3H3, P4HA3, P4HTM, PAH, PANX2, PAPPA2, PAPSS2, PARP8, PATJ, PATL2, PCDH1, PCDH10, PCDH12, PCDH8, PCDHAC1, PCMTD2, PCOLCE2, PCSK2, PCTP, PDE11A, PDE1A, PDE8A, PDGFB, PDGFRA, PDGFRB, PDIA2, PDLIM3, PDLIM4, PDZRN4, PECAM1, PELI2, PENK, PEX5L, PGBD5, PGC, PGF, PGGHG, PHEX, PI15, PID1, PIK3IP1, PITX1, PKDCC, PLA2R1, PLAC8, PLAC9, PLCL1, PLCXD1, PLCXD3, PLEKHB2, PLEKHG1, PLEKHG5, PLIN3, PLK2, PLPPR3, PLPPR5, PLSCR5, PLXNA2, PMP22, PPARG, PPFIA2, PPM1L, PPP1R17, PPP2R2C, PPP3CA, PPP4R4, PRCP, PRDM6, PREX2, PRIMA1, PRKAR2B, PRKX, PRLH, PRMT8, PROK1, PRR5, PRR5L, PRRX1, PRRX2, PRSS12, PRSS35, PSD2, PSTPIP2, PTAFR, PTCHD1, PTK2B, PTPN5, PTPN6, PTPRB, PTPRM, PTPRN2, PTPRZ1, PTX3, PVALB, QPCT, RAB4A, RAD21L1, RAI14, RAMP2, RAMP3, RAPGEF5, RAPGEFL1, RARRES2, RASD1, RASEF, RASGRP3, RASL12, RASSF10, RASSF2, RASSF9, RBBP8NL, RBFOX1, RBM47, RBPJL, RCSD1, REC114, RECK, RELN, RERGL, RET, RFTN1, RGS16, RGS17, RGS2, RGS4, RGS5, RGS8, RHOB, RHOBTB1, RIMS2, RIN3, RLN3, RNASEL, RNF144A, RNF19A, RNF213, ROBO1, ROBO2, ROPN1L, RSPO2, RSPO3, RSPO4, RTN4R, RXFP1, S100A16, S100A6, SAMD14, SAMSN1, SAT1, SBK1, SBSPON, SCIN, SCN9A, SCRT2, SCTR, SCUBE1, SCUBE2, SCX, SDC2, SDC3, SDC4, SEC24D, SEMA3A, SEMA3G, SEMA4G, SEMA5A, SEMA6A, SEMA6C, SEPSECS, SERPINB1, SERPINB5, SERPINF1, SERPINF2, SERTM1, SETD7, SEZ6L, SFN, SFRP2, SGK1, SGPP2, SH2D1A, SH2D3C, SHANK2, SHISA2, SHOX2, SIM2, SIX1, SIX2, SKAP2, SLA, SLAMF8, SLC11A1, SLC13A3, SLC15A1, SLC15A5, SLC16A4, SLC16A5, SLC18A3, SLC20A2, SLC22A31, SLC24A3, SLC25A48, SLC26A11, SLC26A7, SLC27A3, SLC28A3, SLC2A6, SLC34A2, SLC35F3, SLC35H1, SLC38A4, SLC45A3, SLC4A11, SLC4A8, SLC5A8, SLC5A9, SLC60A1, SLC6A15, SLC6A2, SLC6A4, SLC6A7, SLC7A10, SLC7A2, SLC9A3, SLCO2A1, SLCO2B1, SLIT1, SLITRK3, SLITRK4, SLITRK6, SLN, SMAD6, SMAD9, SMAGP, SMIM3, SMOX, SNAI1, SNAP25, SNCA, SNCAIP, SNTB1, SNTG1, SOCS5, SOD3, SORCS1, SOX10, SOX18, SOX4, SOX9, SPI1, SPINK5, SPNS2, SPP1, SPRY2, SPTLC3, SPTSSB, SRPX2, SSTR1, ST6GALNAC5, ST8SIA1, ST8SIA2, ST8SIA4, STAB2, STAC, STAR, STARD5, STK32A, STK32B, STMN4, STOML1, STON2, STRA6, STS, STXBP5L, SULF1, SULT1C3, SUSD4, SYBU, SYK, SYNC, SYNE1, SYNPO, SYNPO2, SYPL1, SYT1, SYT9, SYTL4, TAFA5, TAGLN, TBX1, TBX18, TBX2, TBX22, TBX3, TC2N, TCERG1L, TCF21, TCIM, TCN2, TDO2, TENM1, TENT5D, TFPI, TFPI2, TGFBI, THBS2, THEMIS2, THRB, THSD1, THY1, TIAM1, TIFA, TIMP4, TINAG, TLL2, TLR4, TLR7, TLX1, TM4SF18, TMC3, TMCC3, TMEM108, TMEM119, TMEM125, TMEM132B, TMEM132C, TMEM132E, TMEM169, TMEM182, TMEM198, TMEM240, TMEM243, TMEM26, TMEM37, TMEM45A, TMEM63A, TMEM86A, TMTC1, TMTC2, TNC, TNFAIP2, TNFAIP6, TNFRSF1B, TNFRSF8, TNIP3, TNMD, TNN, TNNT3, TOM1L2, TOX2, TOX3, TP53INP1, TP63, TPH2, TPPP3, TRABD2A, TRABD2B, TREM2, TRIM67, TRIM71, TRMT9B, TRPA1, TRPC4, TRPC6, TRPM2, TRPM3, TRPS1, TRPV2, TSC22D1, TSC22D4, TSHR, TSHZ1, TSHZ2, TSHZ3, TSKU, TSPAN13, TSPAN2, TTC39A, TTC9, TTLL9, TUBB3, TWIST1, TWIST2, UBE2E2, UCHL1, UGT1A1, UNC5B, UNC5C, UNC5D, UNC79, UNC80, UPK1B, USH1C, USH2A, UTS2R, VILL, VIM, VIP, VIPR1, VIPR2, VLDLR, VNN1, VOPP1, VSTM2L, VSTM4, VTN, VWA1, VWC2, VWCE, VWF, WBP1L, WDR17, WFIKKN1, WIF1, WNT16, WNT7A, WNT9A, YPEL5, ZBTB7C, ZFHX4, ZNF385B, ZNF804A, ZNF804B
